Gene lists read by software from the paper's tables and supplementary files (Rummagene). Names were converted to human gene symbols, whatever the organism studied; row order is not kept.

Genes (2141): A4GALT, AASS, ABCA6, ABCC9, ABCG2, ABHD12, ABL2, ABRACL, ABTB1, ABTB2, ACAN, ACE, ACHE, ACIN1, ACKR1, ACOT7, ACSF2, ACSL4, ACSS3, ACTA2, ACTB, ACTN1, ACTN4, ACTR2, ACTR3, ACVRL1, ADA2, ADAM10, ADAM12, ADAM15, ADAM22, ADAM8, ADAMTS1, ADAMTS12, ADAMTS17, ADAMTS18, ADAMTS4, ADAMTS9, ADAP2, ADCY4, ADCY6, ADGRA2, ADGRE5, ADGRF5, ADGRG1, ADGRL1, ADGRL2, ADGRL3, ADGRL4, ADIRF, ADM, ADORA2A, ADRA2A, ADRB2, AEBP1, AFDN, AFF4, AGO2, AGRN, AHCY, AIF1, AJUBA, AK5, AKAP12, AKAP13, AKAP4, AKAP9, AKIRIN2, AKT3, ALCAM, ALDH2, ALOX5, ALPL, AMD1, ANGPT1, ANGPT2, ANGPTL1, ANGPTL4, ANKRD10, ANKRD11, ANKRD12, ANKRD28, ANKRD33B, ANKRD50, ANKRD6, ANKS1A, ANO1, ANP32A, ANXA1, ANXA3, ANXA5, ANXA6, AOAH, AOC3, AP4S1, APBB2, APCDD1L, APEX1, APLNR, APLP2, APOA1, APOD, APOE, APOLD1, APRT, AQP1, AQR, AR, ARAP3, ARF4, ARF6, ARFGEF3, ARGLU1, ARHGAP18, ARHGAP24, ARHGAP26, ARHGAP27, ARHGAP29, ARHGAP30, ARHGAP31, ARHGAP32, ARHGAP42, ARHGAP45, ARHGAP6, ARHGDIB, ARHGEF11, ARHGEF12, ARHGEF17, ARHGEF19, ARHGEF2, ARHGEF25, ARHGEF28, ARHGEF3, ARHGEF40, ARHGEF7, ARID1A, ARID4A, ARID4B, ARID5A, ARID5B, ARL4A, ARL4C, ARL5B, ARL6IP1, ARNT2, ARPC1A, ARPC1B, ARPC2, ARPC3, ARPC4, ARPC5, ARPC5L, ARRB2, ARRDC2, ARRDC3, ARRDC4, ARSB, ASAP1, ASGR2, ASL, ASPH, ASPN, ASRGL1, ASS1, ATF3, ATF4, ATG101, ATP11C, ATP1A1, ATP1B1, ATP1B2, ATP1B3, ATP2A3, ATP2B1, ATP5MC2, ATP6AP2, ATP6V0B, ATP6V0C, ATP6V1E1, ATP6V1F, ATP8B1, ATRX, ATXN2, AUTS2, AVPI1, B2M, B3GNT2, B3GNT9, BACE2, BAG3, BAMBI, BASP1, BATF3, BAZ1A, BAZ2B, BBC3, BBLN, BCAM, BCAR1, BCAS1, BCL10, BCL2A1, BCL2L11, BCL3, BCL6B, BCOR, BCR, BDP1, BGN, BHLHE40, BIN2, BIRC3, BMP2, BMP2K, BMP5, BMP6, BMPR2, BPTF, BRD2, BRD4, BRI3, BST1, BTBD7, BTG1, BTG2, BTG3, C1QA, C1QB, C1QC, C1QTNF3, C1QTNF5, C1QTNF6, C1R, C1S, C3, C3AR1, C5AR1, CA3, CAB39, CACNA1D, CACNA1G, CACNA1H, CACNA2D1, CADM1, CADM3, CALCRL, CALD1, CALM1, CALM2, CALML4, CAMK2D, CAMK2N1, CAMKK2, CANX, CAP1, CAPG, CAPN12, CARHSP1, CASK, CASKIN2, CASP3, CASP8, CAST, CAV1, CAV2, CAVIN1, CAVIN2, CBFA2T3, CBFB, CBL, CBX1, CBX4, CBX5, CCDC141, CCDC186, CCDC3, CCDC50, CCDC68, CCDC80, CCDC88A, CCK, CCL21, CCL26, CCN1, CCN3, CCN4, CCND1, CCND2, CCNG2, CCNI, CCNL1, CCNYL1, CCR1, CCS, CD14, CD37, CD40, CD44, CD46, CD48, CD53, CD59, CD68, CD74, CD82, CD83, CD84, CD86, CD9, CD93, CDA, CDC42, CDC42BPA, CDC42EP1, CDC42EP3, CDC42EP4, CDC42EP5, CDC42SE2, CDC5L, CDH11, CDH13, CDH5, CDH6, CDK14, CDK17, CDK6, CDKN1A, CDKN1B, CDON, CEBPB, CEBPD, CEBPZ, CELSR1, CEMIP2, CEP68, CEP85L, CERK, CFB, CFD, CFL1, CGNL1, CHAD, CHCHD10, CHD1, CHD2, CHD3, CHD4, CHD7, CHD9, CHKA, CHN1, CHN2, CHP1, CHP2, CHPT1, CHRDL1, CHST6, CIB1, CITED2, CITED4, CKAP4, CKS2, CLDN11, CLDN4, CLDN5, CLEC11A, CLEC12A, CLEC14A, CLEC2B, CLEC7A, CLIC2, CLIC4, CLK1, CMPK2, CMTM4, CMTM8, CMYA5, CNDP2, CNKSR3, CNN2, CNN3, CNNM2, COL11A1, COL12A1, COL13A1, COL14A1, COL15A1, COL16A1, COL18A1, COL1A1, COL1A2, COL21A1, COL27A1, COL3A1, COL4A1, COL4A2, COL5A1, COL5A2, COL5A3, COL6A1, COL6A2, COL6A3, COL8A1, COL8A2, COLEC12, COQ10B, CORO1A, CORO1C, COTL1, COXFA4L2, CPE, CPEB2, CPEB4, CPED1, CPM, CPNE5, CPXM1, CPXM2, CPZ, CR2, CRABP1, CRACR2B, CREBRF, CREM, CRIM1, CRIP1, CRISPLD1, CRISPLD2, CRKL, CRLF2, CRTC3, CRYBB1, CSDE1, CSF1, CSF1R, CSF2RA, CSF2RB, CSF3, CSGALNACT1, CSNK1A1, CSNK1G2, CSPG4, CSRNP1, CSRNP2, CSRP1, CSRP2, CSTB, CTDSPL, CTNNAL1, CTNNB1, CTNND1, CTSB, CTSC, CTSD, CTSS, CTSV, CTSZ, CTTNBP2NL, CUEDC1, CUX1, CXADR, CXCL1, CXCL12, CXCL14, CXCL16, CXCL2, CXCL3, CXCL8, CXCR4, CXXC5, CYGB, CYRIA, CYRIB, CYTH1, CYTH3, CYYR1, DAAM1, DAAM2, DAB2, DACT2, DAPK1, DBNDD2, DCHS1, DCN, DDIT3, DDIT4, DDX17, DDX21, DDX5, DEDD2, DENND10, DENND4A, DEPP1, DES, DGKH, DGKZ, DHRS3, DHRS9, DIAPH1, DIPK1B, DIPK2A, DKK2, DKK3, DLC1, DLG1, DLG2, DLL1, DLL4, DLX5, DLX6, DMD, DNAAF2, DNAJA1, DNAJB1, DNAJB4, DNAJC12, DNPH1, DOC2B, DOCK10, DOCK2, DOCK4, DOCK6, DOCK8, DOCK9, DOK2, DOT1L, DPT, DPY19L1, DPYSL2, DPYSL3, DST, DSTN, DTX1, DUSP1, DUSP2, DUSP23, DUSP5, DUSP6, DYNC1I1, DYNC1LI2, DYRK3, DYSF, DZIP1, EAF1, EBF2, ECE1, ECM1, ECM2, ECRG4, ECSCR, EDIL3, EDN1, EDNRA, EDNRB, EEF1A1, EEIG1, EFEMP1, EFEMP2, EFHD2, EFNA1, EFNA5, EFNB1, EFNB2, EGFL7, EGR1, EGR2, EGR3, EHD2, EHD4, EIF1B, EIF2AK2, EIF3A, EIF3J, EIF3M, EIF4A1, EIF4B, EIF5, ELF1, ELF2, ELK3, ELK4, ELL, ELL2, ELMO1, ELOC, ELOVL7, EMB, EMCN, EMID1, EMILIN1, EMILIN2, EML4, EMP1, EMP2, EMP3, ENAH, ENDOD1, ENG, ENPP2, ENTPD1, ENTPD4, EPAS1, EPB41, EPB41L2, EPB41L3, EPDR1, EPHA2, EPHB4, EPHX2, EPRS1, EPS8, ERBIN, ERC1, ERF, ERG, ERRFI1, ESAM, ESYT1, ETS1, ETS2, ETV1, ETV3, ETV6, EVA1C, EXOC6, EYA1, EYA4, EZH2, EZR, F13A1, F2R, F3, F8, FABP5, FAM107B, FAM110D, FAM162B, FAM167A, FAM171B, FAM174B, FAM222B, FAM241A, FAM3C, FAM53B, FAT1, FAT3, FAT4, FAU, FBL, FBLIM1, FBLN1, FBLN7, FBN1, FBP1, FBXL17, FBXL7, FBXO32, FBXO33, FBXW11, FCER1G, FCER2, FDX1, FERMT3, FES, FGD4, FGD5, FGD6, FGF7, FGFR1, FGFR2, FGFR3, FGL2, FGR, FHL2, FHL5, FHOD3, FIBIN, FILIP1, FILIP1L, FJX1, FKBP10, FKBP1A, FKBP5, FKBP7, FLI1, FLNA, FLNB, FLNC, FLOT2, FLT1, FLT4, FMNL3, FMOD, FN1, FNBP1, FNBP1L, FNBP4, FNDC1, FNIP2, FOSB, FOSL2, FOXC1, FOXC2, FOXJ1, FOXN2, FOXO3, FOXP1, FOXS1, FREM1, FRMD3, FRMD4B, FRY, FRYL, FSCN1, FTH1, FTL, FUOM, FURIN, FXYD5, FXYD6, FYB1, FZD4, FZD6, G0S2, GABARAPL2, GABRA2, GADD45A, GADD45B, GADD45G, GALNT1, GALNT18, GAPDH, GARRE1, GAS1, GAS6, GAS7, GASK1B, GATA2, GCH1, GCLC, GDF10, GEM, GFOD1, GFPT2, GFRA2, GIT1, GJA1, GJA4, GJC1, GK, GLDN, GLRX, GLS, GLUL, GMFG, GMNN, GMPR, GNA13, GNA15, GNAI2, GNG11, GNG12, GNL3, GNPTAB, GOLGA2, GOLGB1, GPATCH8, GPC1, GPC3, GPCPD1, GPD2, GPHA2, GPIHBP1, GPM6A, GPM6B, GPNMB, GPR146, GPR155, GPR183, GPRC5A, GPRC5C, GPSM1, GPSM3, GPX1, GRAMD1A, GRB2, GRIP1, GRK3, GRN, GSE1, GTF2I, GUCY1A1, GUCY1B1, GUSB, GXYLT2, GYPC, H1-2, H1-4, HAPLN1, HAS1, HAS2, HBEGF, HCLS1, HDAC2, HERPUD1, HES1, HEXIM1, HEY1, HEY2, HEYL, HHEX, HIGD1A, HIGD1B, HIP1, HIPK1, HIPK3, HIVEP3, HK1, HK2, HK3, HMCN1, HMG20B, HMGA1, HMGB1, HMGB2, HMGCR, HMOX1, HNRNPA1, HNRNPA3, HNRNPD, HNRNPF, HNRNPH1, HOMER1, HOPX, HOXD8, HOXD9, HP1BP3, HPCAL1, HPGD, HPGDS, HPRT1, HS3ST1, HS6ST1, HSD3B7, HSF2, HSP90AA1, HSP90AB1, HSP90B1, HSPA12B, HSPA2, HSPA8, HSPB1, HSPB8, HSPG2, HTRA1, HUWE1, HVCN1, HYAL2, ICAM3, ID1, ID2, ID3, ID4, IDH2, IER2, IER3, IER5, IER5L, IFI30, IFIH1, IFIT5, IFNAR1, IFNGR1, IFNGR2, IFRD1, IFT27, IGF1, IGF1R, IGF2, IGFBP2, IGFBP3, IGFBP5, IGFBP6, IGFBP7, IGSF10, IGSF3, IKZF1, IL10, IL10RA, IL1B, IL1R1, IL1RN, IL23A, IL2RA, IL2RG, IL34, IL3RA, IL6, IL6ST, IL7R, ILRUN, INF2, ING1, ING2, INPP4B, INPP5D, INPP5F, INSC, INSIG1, IPMK, IPO11, IQCN, IQGAP1, IQGAP2, IRAG1, IRAK2, IRF1, IRF5, IRF7, IRF8, IRF9, IRS2, IRX1, ISG15, ISYNA1, ITGA1, ITGA4, ITGA5, ITGA6, ITGA7, ITGA8, ITGA9, ITGAV, ITGB1, ITGB2, ITGB4, ITGB5, ITGB7, ITGBL1, ITIH5, ITM2C, ITPKB, ITPKC, ITPR1, ITPRID2, ITSN2, JAG1, JAG2, JAM2, JAML, JARID2, JCAD, JMJD1C, JMY, JPT1, JUN, JUNB, JUND, KANK3, KARS1, KCNA3, KCNJ8, KCNK1, KCNK5, KCNMB1, KCNN4, KCNQ1, KCTD12, KDM6B, KDR, KERA, KGD4, KHDRBS2, KIAA1217, KIAA1671, KIFAP3, KIT, KLF10, KLF11, KLF2, KLF4, KLF6, KMT2E, KPNA3, KPNA4, KRAS, KTN1, L1CAM, LACC1, LAG3, LAMA2, LAMA3, LAMA5, LAMB1, LAMC1, LAMC3, LAMTOR4, LAPTM5, LAT2, LAYN, LBH, LCP1, LCP2, LDLR, LDOC1, LFNG, LGALS1, LGALS3, LGALS9, LHFPL3, LHX6, LIFR, LIMA1, LIMS1, LIPA, LITAF, LIX1L, LMCD1, LMNA, LMO2, LMO4, LMO7, LMOD1, LONRF3, LOX, LOXL2, LOXL3, LPAR6, LPGAT1, LPIN2, LPL, LRBA, LRCH1, LRP1, LRP4, LRRC1, LRRC15, LRRC17, LRRC32, LRRC8A, LRRCC1, LRRFIP1, LRRN2, LRRN4CL, LTBP3, LTC4S, LUC7L3, LUM, LUZP1, LUZP2, LXN, LYN, LYST, LYVE1, MAB21L2, MACF1, MAF, MAFB, MAFF, MAFG, MAGI1, MAMDC2, MAML2, MAOA, MAP1B, MAP1LC3A, MAP1LC3B, MAP2, MAP2K3, MAP3K1, MAP3K11, MAP3K2, MAP3K20, MAP3K3, MAP3K8, MAP4, MAP4K1, MAP4K2, MAP4K4, MAP7D3, MAPK1, MAPK12, MAPK13, MAPK6, MAPKAPK2, MARCHF3, MARCKSL1, MARK1, MAST4, MAT2A, MATN2, MBD2, MBNL1, MBNL2, MBTPS1, MCAM, MCL1, MDFIC, MDK, ME2, MECOM, MED13L, MEF2A, MEF2C, MEFV, MEIS2, MEOX1, MEOX2, METAP2, METRNL, MEX3B, MFAP5, MFGE8, MFSD1, MGST2, MICAL2, MICAL3, MID1, MIMS2, MKX, MME, MMP11, MMP14, MMP16, MMP19, MMP2, MMP28, MMP9, MMRN1, MMRN2, MOB3A, MPP7, MRC1, MRC2, MRFAP1, MRPL17, MRPL52, MSN, MSR1, MSRB3, MSX1, MT-ATP6, MT-ND1, MT-ND2, MT-ND3, MT-ND4, MT-ND4L, MT-ND5, MTMR12, MTSS1, MTSS2, MTUS1, MUSTN1, MX1, MXD4, MXI1, MXRA5, MXRA8, MYCT1, MYH10, MYH11, MYH9, MYL9, MYLK, MYO10, MYO18A, MYO1B, MYO1D, MYO1E, MYO1F, MYO5A, MYO6, MYOC, MYOF, N4BP1, N4BP2, NAA20, NAA38, NAAA, NACA, NAMPT, NAP1L1, NAV3, NCAM1, NCKAP1L, NCKAP5, NDEL1, NDNF, NDRG1, NDRG3, NDST2, NECTIN2, NEDD4, NEDD4L, NEDD9, NEO1, NES, NET1, NEURL1B, NEXN, NFAM1, NFAT5, NFATC1, NFATC2, NFATC4, NFE2L1, NFIL3, NFIX, NFKB1, NFKB2, NFKBIA, NFKBIB, NFKBID, NFKBIE, NFKBIZ, NFXL1, NHERF1, NHERF2, NHS, NIBAN1, NIBAN2, NID2, NIN, NINJ1, NKIRAS1, NKTR, NOLC1, NOP53, NOP58, NOS3, NOTCH1, NOTCH3, NPC2, NPDC1, NPM1, NPNT, NQO2, NR1D1, NR2F1, NR2F2, NR4A1, NR4A2, NR4A3, NRGN, NRIP1, NRK, NRP1, NRP2, NRROS, NSMF, NSRP1, NT5C3A, NTAN1, NUAK1, NUCLEOLIN, NUDT4, NUFIP2, NUPR1, NXN, OAZ1, ODAD3, ODC1, OGN, OLFML2A, OLFML2B, OMD, OSBPL9, OSR2, OSTN, OTUD1, OTULINL, P3H1, P3H2, PABPC1, PACSIN2, PAK1, PAK2, PALD1, PALLD, PALM2AKAP2, PALM3, PALMD, PALS2, PAM, PARD6G, PARM1, PARVG, PATL1, PAWR, PCBP2, PCDH17, PCDH18, PCDH9, PCF11, PCM1, PCNX1, PDCD4, PDE1C, PDE2A, PDE3A, PDE4A, PDE4B, PDE4D, PDE5A, PDE7B, PDGFA, PDGFB, PDGFRB, PDGFRL, PDIA3, PDK4, PDLIM1, PDLIM3, PDLIM4, PDLIM5, PDLIM7, PDPN, PDXK, PDZRN3, PDZRN4, PEAK1, PEAR1, PECAM1, PELI1, PELI2, PEPD, PFKFB3, PFN1, PFN2, PGF, PGM2, PGM2L1, PGM5, PHACTR1, PHACTR2, PHF13, PHF23, PHLDA1, PHLDB2, PI15, PI16, PICALM, PIEZO1, PIK3AP1, PIK3R1, PIK3R2, PIK3R3, PIK3R5, PIM1, PIM3, PIP4K2A, PIP5K1C, PKDCC, PKHD1L1, PKIB, PKIG, PKN3, PKP4, PLAAT3, PLAC9, PLAT, PLAU, PLAUR, PLBD1, PLCB1, PLCG1, PLCXD3, PLD4, PLEK, PLEKHA5, PLEKHA7, PLEKHG1, PLEKHG2, PLEKHG3, PLEKHG4, PLEKHH3, PLEKHO1, PLEKHO2, PLK2, PLK3, PLN, PLOD2, PLP2, PLS1, PLS3, PLSCR4, PLXNA2, PLXNB1, PLXND1, PMAIP1, PMEPA1, PNISR, PNN, PNPLA2, PNRC1, PODN, PODNL1, PODXL, POLR2A, POSTN, POU2F2, PPA1, PPARD, PPARG, PPFIA2, PPFIBP1, PPFIBP2, PPIF, PPM1F, PPP1CB, PPP1R10, PPP1R12A, PPP1R13B, PPP1R14A, PPP1R15A, PPP1R16B, PPP1R18, PPP1R3C, PPP2CA, PPP2R2A, PPP2R5A, PPP2R5B, PPP3CA, PPP4R2, PRDM1, PRDX1, PRDX2, PRELID3B, PREX1, PREX2, PRG4, PRKAR2B, PRKCB, PRKCH, PRKCZ, PRKG1, PROX1, PRP4K, PRPF38B, PRPSAP1, PRR5, PRRC2A, PRRC2B, PRRC2C, PRRX1, PRRX2, PRSS23, PRXL2A, PSMB10, PSMB8, PSMB9, PSMD12, PSME1, PSTPIP1, PTAFR, PTBP3, PTEN, PTGDR2, PTGER2, PTGER4, PTGES, PTGFRN, PTGS1, PTGS2, PTH1R, PTK2, PTK2B, PTK7, PTMA, PTMS, PTN, PTOV1, PTPN1, PTPN11, PTPN12, PTPN13, PTPN14, PTPN18, PTPN2, PTPN3, PTPN6, PTPN7, PTPRB, PTPRC, PTPRD, PTPRE, PTPRF, PTPRG, PTPRJ, PTPRK, PTPRM, PTPRS, PTPRU, PTX3, PUM1, PVR, PXDN, PXK, PXN, PYCR1, PYGL, QKI, RAB10, RAB11A, RAB11FIP1, RAB13, RAB27A, RAB27B, RAB31, RAB38, RAB7A, RAB8B, RABGEF1, RAC1, RAC2, RACK1, RAD21, RAI14, RALB, RALBP1, RALGAPA2, RALGDS, RALGPS2, RAMP1, RAMP2, RAMP3, RAP2A, RAPGEF2, RAPGEF4, RAPGEF5, RARA, RARRES1, RASA1, RASA4B, RASAL2, RASD1, RASGEF1A, RASGEF1B, RASGRP3, RASIP1, RASL11A, RASSF1, RASSF3, RASSF9, RBBP6, RBFOX2, RBM3, RBM47, RBMS3, RBP1, RBP4, RBP7, RBPJ, RBPMS, RBPMS2, RCAN1, RCAN2, RCAN3, RCC2, RCN3, RCOR1, REEP3, REL, RELB, RELL1, RELN, REM1, RERE, REV3L, RFC1, RFLNA, RFLNB, RGCC, RGS1, RGS10, RGS16, RGS19, RGS2, RGS3, RGS5, RHOB, RHOG, RHOH, RHOJ, RHPN1, RIGI, RIMKLB, RIN3, RIPOR1, RNASE6, RND1, RNF11, RNF122, RNF125, RNF144A, RNF144B, RNF145, RNF149, RNF152, RNF19B, RNF38, RNPEPL1, ROBO1, ROBO4, ROCK1, ROCK2, ROR2, RORA, RPIA, RPL13, RPL13A, RPL14, RPL15, RPL18, RPL18A, RPL19, RPL21, RPL22, RPL22L1, RPL23, RPL23A, RPL26, RPL27, RPL27A, RPL3, RPL30, RPL31, RPL32, RPL37, RPL37A, RPL38, RPL39, RPL4, RPL5, RPL7A, RPL8, RPLP0, RPLP2, RPS11, RPS13, RPS14, RPS16, RPS17, RPS19, RPS2, RPS20, RPS21, RPS24, RPS25, RPS27, RPS28, RPS29, RPS3A, RPS5, RPS6, RPS6KA1, RPS6KA3, RPS7, RPS8, RPS9, RPSA, RRAD, RRBP1, RSF1, RSRC2, RSRP1, RSU1, RTF1, RTL5, RTN3, RUNX1, RUNX1T1, RUNX2, S100A1, S100A11, S100A12, S100A16, S100A2, S100A4, S100A9, S1PR1, S1PR3, SAFB, SAMD4A, SAMHD1, SAMSN1, SAP18, SARS1, SAT1, SATB2, SBDS, SBSPON, SCARA3, SCARB1, SCARF1, SCARF2, SCD5, SCG3, SCN3A, SCN3B, SCUBE1, SDC1, SDC2, SDC3, SDC4, SDE2, SEC14L1, SEC62, SELPLG, SEM1, SEMA3A, SEMA3C, SEMA3D, SEMA3G, SEMA5A, SEMA6A, SEMA7A, SEPTIN11, SEPTIN5, SEPTIN7, SEPTIN8, SEPTIN9, SERBP1, SERINC3, SERPINB1, SERPINE1, SERPINE2, SERPINF1, SERPINH1, SERTAD1, SERTAD2, SERTAD4, SERTM1, SET, SETBP1, SFPQ, SGCD, SGCE, SGCG, SGK1, SGMS1, SGMS2, SH2B3, SH2D3C, SH3BGRL, SH3BGRL2, SH3BGRL3, SH3BP2, SH3GLB2, SH3KBP1, SH3PXD2A, SH3PXD2B, SHANK3, SHB, SHC1, SHE, SHISAL1, SHOC2, SHOX2, SHROOM4, SHTN1, SIK1, SKAP1, SKAP2, SKIL, SKP1, SLC16A1, SLC16A6, SLC1A5, SLC20A1, SLC20A2, SLC22A17, SLC25A13, SLC25A25, SLC25A33, SLC25A4, SLC25A5, SLC29A1, SLC2A3, SLC38A1, SLC38A2, SLC39A10, SLC39A14, SLC39A7, SLC3A2, SLC41A1, SLC44A1, SLC46A3, SLC4A4, SLC4A7, SLC5A3, SLC6A6, SLC7A5, SLCO2A1, SLCO2B1, SLCO3A1, SLCO4A1, SLIT2, SLIT3, SLK, SMAD1, SMAD7, SMAP2, SMARCA2, SMARCA5, SMARCC1, SMARCD3, SMC1A, SMC4, SMG7, SMIM3, SMO, SMOC2, SMS, SMTN, SMYD2, SNAI1, SNAI2, SNCA, SNRK, SNTB1, SNTB2, SNX25, SNX30, SOCS1, SOCS2, SOCS3, SOD2, SOD3, SORBS2, SORL1, SORT1, SOX13, SOX18, SOX4, SOX7, SPARC, SPARCL1, SPEN, SPI1, SPNS2, SPOCK2, SPON2, SPRED1, SPRY1, SPRY4, SPTLC2, SPTY2D1, SQSTM1, SREK1, SRGN, SRRM2, SRSF7, SRXN1, SSBP4, SSPN, ST3GAL1, ST6GAL2, ST6GALNAC2, ST6GALNAC4, ST8SIA4, ST8SIA5, STAB1, STARD8, STAT6, STC1, STK10, STK17A, STK17B, STK38L, STOM, STON2, STOX2, STX3, STXBP2, STXBP4, STXBP6, SUPT4H1, SVEP1, SVIL, SWAP70, SYF2, SYNE1, SYNE2, SYNGR1, SYNGR2, SYNM, SYNPO, SYNPO2, SYT15, SYTL2, TACC1, TAGLN, TAGLN2, TAL1, TAMALIN, TANC1, TAOK3, TAP1, TAPT1, TARM1, TARS1, TBC1D1, TBC1D8, TBC1D9, TBX1, TBX15, TBX2, TBX3, TBXAS1, TC2N, TCF12, TCF4, TCF7L1, TCIM, TCN2, TEAD1, TEK, TENM4, TENT5A, TENT5C, TET2, TFPI2, TGFB1, TGFB1I1, TGFBI, TGIF1, TGIF2, TGM2, THBD, THBS1, THBS2, THBS4, THSD1, THSD4, THSD7A, THY1, TIA1, TIAM1, TIE1, TIMP1, TIMP2, TINAGL1, TIPE1, TIPE3, TJP1, TJP2, TLE5, TLN1, TLNRD1, TLR2, TLR4, TM4SF1, TM4SF18, TMBIM1, TMBIM6, TMC6, TMEM100, TMEM119, TMEM123, TMEM165, TMEM176B, TMEM200A, TMEM204, TMEM256, TMEM37, TMEM47, TMEM61, TMEM88, TMOD2, TMOD3, TMSB10, TMSB4X, TMTC1, TMTC2, TNC, TNFAIP3, TNFAIP6, TNFRSF12A, TNFRSF18, TNFRSF19, TNFRSF1B, TNFSF13B, TNFSF8, TNFSF9, TNIK, TNIP1, TNIP2, TNN, TNNT1, TNRC18, TNRC6B, TNRC6C, TNS2, TNXB, TOB1, TOB2, TOP1, TOP2B, TOR3A, TP53I11, TP53INP2, TPM1, TPM2, TPM3, TPM4, TPPP3, TPST2, TPT1, TRAF1, TRIB1, TRIB2, TRIM16, TRIM25, TRIM56, TRIM8, TRPC6, TRPS1, TRPV2, TSC22D2, TSC22D3, TSHZ2, TSHZ3, TSPAN11, TSPAN13, TSPAN14, TSPAN18, TSPAN2, TSPAN7, TSPAN9, TTC28, TTC3, TTYH3, TUBB, TUBB2A, TUBB4B, TULP4, TUSC3, TWF2, TXN, TXNDC17, TXNRD1, UACA, UAP1, UBA52, UBALD2, UBAP2, UBB, UBC, UBE2D1, UBE2E3, UBE2F, UBE2H, UBE2S, UBN1, UBTD1, UBTF, UCP2, UGCG, ULK1, UNC5B, UNC93B1, UPF2, USHBP1, USP12, USP15, USP3, USP31, USP33, USP53, USP8, UTP14A, UTP3, UTRN, UXT, VAMP5, VASH1, VASN, VCAN, VCL, VEGFA, VEGFC, VGLL4, VIM, VMP1, VPS37B, VSIR, VWA1, VWF, WDR26, WDR37, WDR43, WFDC1, WFDC2, WNK1, WNT16, WNT5A, WSB1, WWC3, WWP1, WWTR1, XBP1, YAP1, YBX1, YES1, YPEL2, YWHAH, YY1, ZBTB10, ZBTB16, ZBTB7A, ZC3H11A, ZC3H12A, ZC3H12C, ZC3H15, ZC3HAV1, ZCCHC14, ZDHHC21, ZEB2, ZFAND5, ZFHX3, ZFHX4, ZFP36, ZFP36L1, ZFP36L2, ZFP91, ZFPM2, ZNF24, ZNF326, ZNF503, ZNF521, ZNF608, ZNF704, ZNF706, ZNF827, ZNFX1, ZNRF1, ZNRF2, ZRANB1, ZRANB2, ZSWIM6
Column: 42003_2025_8085_MOESM2_ESM.xlsx-Fig2A-LP

Paper: PMC12015367 (part 2 of 2)
